Source: Rummagene, which extracts columns of genes from supplementary tables. Genes are given as human symbols even where the study used another organism, and not in the table's order.

Genes (2272): SIRPA, NIPSNAP3A, CD83, MISO1, DHFR, SVIP, CBX6, BOK, BICD1, OTUB2, HECTD2, IPO5, UBE2D4, DNAAF11, SNX4, NDUFAF4, FOXK1, CSNK1G1, TMEM179B, DBNDD1, CHST15, GNB1, BLOC1S6, PEA15, SPOCK2, CALN1, SLC2A3, GPD1L, PLXDC2, ACAA2, PLEKHA6, FOXJ3, TBC1D1, SINHCAF, CAMK1D, ST6GAL2, FAM131C, PCGF5, NEMP1, GLS, EPM2A, TSHZ3, CACNA1I, APH1B, MKKS, EIF4B, MAP2K1, GALNT1, MME, DIXDC1, UBE2E3, MAL2, PLCH1, ERC1, GABRA5, AMOT, ECEL1, DYNC1I1, ANKRD24, BCAN, USB1, TMSB10, SLC30A9, ZMYND8, CHD7, FZD9, KCNK13, FN1, MEF2C, BEST1, SRPRA, MORN4, SLC29A4, CARD10, HSPA8, TIMM17A, ARPP19, PLEKHA8, HRH1, C15orf61, SYN1, DENND5A, ARHGAP1, KIAA0513, NELL2, MEX3D, RAB40B, TXNDC11, NECAB3, H3C6, EVL, PLEKHG4B, RDH13, DCC, TTN, CD63, FADS3, EGR3, LSR, NEK6, CCK, PLPPR3, GALNT17, ADAMTS7, PPP3CA, SH3GL1, NMT2, ZFAND6, LPCAT2, SIX3, CCDC184, RTN3, FAM78B, GSTK1, SYT1, RAB36, TMEM132D, BMP2, SSC5D, PFKL, PEG10, FOXG1, CEP19, IGSF9B, KCNA4, AAR2, TPP2, CIMAP3, VSNL1, FAM107A, DAPK3, NRXN1, ACAA1, AASDHPPT, CNOT11, BRD8, FAM20B, CRACDL, TAC1, NXPH1, WFS1, ZNF362, CIAO2A, TYRO3, BAZ2B, HSPB1, HEY1, ST3GAL4, LAMB2, RGS8, EML4, RXRG, MEGF11, CAMKK1, WEE1, TMEM167A, TFAP2C, CALB1, GOLGA8A, PACC1, ERO1A, FAM124A, RABGAP1, AK3, RFTN1, RICTOR, KCTD8, GLB1L2, KIF5B, CDC7, SPOCD1, GAPVD1, NUP50, GNPAT, EPDR1, GPR179, HLA-DRA, CDC37L1, ZNF134, SACS, RPS24, DCBLD1, TULP3, PYGO2, COL4A2, PANX2, FAR2, KLF11, CCDC142, PRX, SEMA6A, ELK4, PAQR9, SIAE, FAM163A, CZIB, MFAP3, GABARAP, CHRM1, B3GLCT, ZNF217, PCDHB9, SAMD12, MPPED2, TRIM52, NAB1, EIF4G2, TOM1L1, PPP1R35, DOP1B, MAP2K2, IGSF11, CCNYL1, SSR1, ATXN1, TMEM150C, IQGAP2, KIF13B, CALY, PAQR5, KLHL36, VIPR1, RPRD1B, PROK2, SCN4B, RPL6, TPP1, EEPD1, ST8SIA5, PHGDH, LIFR, CCDC163, TPPP, SEMA3D, DOC2A, SLC8A1, GAL3ST4, NUTF2, DSTN, FAM78A, HECA, HTR2A, MARCHF1, CKAP2, RUBCN, EXOC2, HACD3, SELENOW, IFT172, MAOA, DEXI, IRF5, ARHGAP24, NEK7, SLC30A3, HS6ST2, ACVR1B, ACKR3, CHRNA7, HS3ST4, PARM1, AKT2, TIGD7, FEN1, DGKB, EXT1, ATXN3, TMOD2, MSL3, DIO3, ARRB1, IGF2BP3, LRR1, GNG7, MRPS33, CPNE4, CHRNB4, MT-CO3, CAMK2B, TRAPPC2, MTR, ATOSB, DLX1, KCNH5, SCML2, LETM2, PLXNA2, NES, MSI1, PKP4, RPS6KA1, CC2D2A, TESMIN, COPS4, ARFGAP2, KIF21B, MEST, HARS1, HDAC3, BARHL2, PGM2L1, TTC8, BMP2K, CDH9, DIO2, PACS2, ZBTB41, FOXJ2, HSD17B14, TCF7L1, SNCA, HCN1, POLR3B, SPMIP4, THSD7B, DNAJC27, LMBR1, ENTPD2, LAMC2, RAMP1, SPON1, FAM219B, E2F5, CX3CL1, CRH, FSD1L, IQCH, USP12, CNTNAP2, MCTP1, EXD3, KAZALD1, VAT1L, ITPR2, LY6E, TIMELESS, CX3CR1, PLEKHG3, TOMM70, FGF13, ERGIC1, NFS1, DEK, KDM2B, UBE4A, NAXE, PRKCZ, CHERP, LRP1B, GSR, GALNT3, IRF3, IL13RA2, GLRX, CDKN2D, PPFIA4, MET, PSTPIP2, GSTZ1, THOC6, CAMKK2, CSMD3, RHOBTB3, PMS2, ROBO3, DYDC2, SLC6A7, GFOD1, H2BC21, NDRG1, FIBCD1, PTGER3, RECQL4, ETNK2, SBNO1, MT-ATP8, L3MBTL4, HES7, IFT57, ARHGEF16, PANX1, MFAP3L, NCDN, RRAGB, B3GNT5, DOK6, RNF152, SLC4A3, GMDS, SYN2, CHML, CHD8, ZNF106, TUBB, CADM2, COL26A1, SCN9A, TP53, FILIP1, DNASE1L1, GOLGA4, VANGL1, TXNIP, DCAF15, MT1F, NRIP1, YPEL4, TRIM8, LANCL2, WNT9A, NKAIN3, PSD2, GPX1, CPVL, CSPG5, IL6ST, LSS, MIA3, COMMD8, DHFR2, HSPA4, LARP6, BCKDK, HEATR5B, DNAL4, AP2A1, CCND2, DCAF16, VSTM2L, ALDH1B1, EIF2AK3, CPNE5, CCDC50, SHISA6, DCLRE1A, NAPRT, LY6H, MCF2L2, LMTK1, HNRNPH2, EPHB6, EIF3M, SMYD5, LRRTM3, OLFM1, MRPL53, ARFGEF3, CDH2, LAMA1, CHRNB1, REEP1, ANKRD27, THY1, SNN, RPL26, PHYHIP, NACA, GYS1, DNMT3A, ENAH, DUSP3, DHX57, MAPK14, SOSTDC1, TRIM41, VEGFA, TSHZ1, ZNF268, STMN3, MT-ND3, SIRT5, ARPP21, CAPN5, DIRAS1, ASCC1, ZC3H12B, ACAD8, DPF3, EPHB3, GFY, MXRA8, CAPN1, C3orf52, ASPDH, IVNS1ABP, DPYSL5, URB1, SEMA3F, ALOX12B, RIMBP2, CCDC92, MTMR4, KDM1B, B4GALNT3, SHMT2, TMEM79, MAST3, EFHC1, PLK3, ELP4, SEPTIN2, KPNB1, PLD1, VPS51, GFPT1, CACNA1E, CORO7, SMPDL3B, ASIC1, DKK2, CAMK2N1, PRPS2, SLC2A6, COG8, AGO4, MAP4K4, TUBB2B, CDS1, CBLL1, SUDS3, SIDT1, CEP95, CCDC32, C1orf50, CHM, CYB561, PARD6A, SLC67A2, ZC3H13, HYOU1, HID1, KIAA0319, CDKN2AIP, REX1BD, SHF, CDC42SE2, GUCY1B1, CASK, ACACA, RSPO4, SURF6, BAG1, PIK3R3, EPHA5, CBLN4, GALNT13, ADAMTS15, ANKRD52, SMIM30, WHAMM, SLC35F4, GTPBP8, TMEM129, SNX30, RNFT2, ZNF664, CNTN2, GRN, FAM227A, PUS7, BAIAP2L1, KDELR3, GSS, BLOC1S3, KCND2, AGPAT3, RAP1B, SLC8A2, NATD1, NASP, PYROXD1, ISOC1, TRAPPC9, TMX1, PRDX1, ZBTB10, GSN, CLSTN3, TSHZ2, PPP2R3A, LYPD1, COQ9, BLOC1S5, CPNE2, ATP9A, SMTN, MYO10, REPS2, DDIT3, DNAJC12, TBC1D24, TMEM17, PPP1R3E, SRGAP3, POPDC3, RALA, ADCY1, KCTD12, TLE3, SLC12A9, SERGEF, PTAR1, RTN2, MT-ND5, CXXC5, CDKL2, ARMH4, BAZ1A, WTIP, TMEM74, KIF3C, RTN4, PCDHB15, DHX37, SPRYD3, SYNDIG1, SLC26A11, RAB10, PHF14, LRFN2, DYRK1B, MAP7D2, PTMA, ZDHHC9, PTCHD1, TSPAN33, ATP2A2, B9D1, PCMTD1, NEURL1B, GADD45A, UBXN11, LIN28A, PIP4K2B, RNF4, RASGEF1C, CNKSR2, TIMP2, KCNQ3, SH3D19, ZNF135, SLC7A6, C12orf75, ANKFY1, NUTM2B, HCRTR2, HS6ST3, SLC35F2, PPP1R18, TIMM22, TACC1, RAB11FIP4, AFG1L, KLF10, EGFL6, TUBA1B, ZNF740, GRIK4, NECAB2, RNF144A, DNASE1L2, USP31, CRHBP, DGKG, SYT6, NUDT5, HLA-C, RNF180, FPGS, ZNF569, MFSD6, KREMEN2, FOXO6, PPFIA2, NELFE, RASGRP2, SLC25A1, ATP1B3, FBXL2, MAGI3, UBE2E2, BRINP3, EZR, SLC7A11, IL27RA, BSDC1, PDE10A, CACNG4, FBLIM1, RHOQ, PRR29, KCTD1, MTURN, MGST3, MUC3A, CACNA1D, FLRT2, IRGQ, FHDC1, TXN, ZNF681, NDUFS4, YIF1A, MARCHF8, ICOSLG, KLF7, HOPX, PPP2R1A, PRPF40A, FHL2, CLEC2L, SPTBN4, LAMA4, UNG, PSEN2, R3HDM2, FRAS1, CYSTM1, FUZ, SDK1, SEMA4F, ATG2A, DRD1, PCYT2, CCNE1, MEAK7, BID, LUC7L3, CDKN1C, PLBD2, DOCK4, KREMEN1, CACNB3, LRRC75B, ELFN1, ITM2B, MCUR1, TIMM29, LGI4, RAP2A, REV3L, PPP1R1B, CPLANE1, GALNT14, DPAGT1, PDIA4, KIF5A, SLC35E2B, TUBA1A, KIT, HLA-B, BTBD8, C2orf68, SRSF8, ECM1, USP36, SMARCD3, RIPOR2, TMEM185B, ZSWIM7, SSR2, LGI3, ANXA3, CDIP1, QTMAN, ZNF462, TSPAN18, SNX8, CREG2, NUBPL, PIM1, CTSC, HOXC13, ZNF441, TPBG, KCTD13, SEPTIN11, SH3BP4, MRPL42, IMPACT, SCN5A, RAB8B, MT-CO2, MSANTD1, STAT3, C2CD2, KAZN, ESYT2, PI4KB, RNF128, ADAMTS2, MED12L, NPM3, GPRC5B, DUSP5, HCCS, MAP4, NIT2, NIPA1, RWDD2A, JUP, PABPC1, SERPINE2, SMC1A, TPGS1, SCAI, LTBP1, OPCML, MAPK4, VCPKMT, LASP1NB, RPS6KL1, TAB2, GORASP1, MYOM2, TOX2, CALCRL, SNF8, DYM, ADCYAP1R1, EIF3A, ANO10, RASSF4, OXTR, OTUD6B, RPL12, HIF3A, INF2, SLC1A6, SERTAD4, CHRNA4, CACNG1, SLC35D4, MTA3, RPL11, MT-ND4, RTN1, ARL15, TMEM230, POFUT4, KCNK12, ACER3, ZFYVE9, WBP4, TMEM245, CDH23, ODAD3, WNK1, JCAD, AGO1, TNKS, YOD1, GJD2, WDR31, MYO1D, DRC9, FNTA, PRMT9, OGFRL1, TSPAN15, KCNIP4, CCDC39, LRTM2, SH3PXD2B, ANK2, MACROH2A1, TMPO, ATP2B2, REEP5, ITGB1BP1, IPMK, KDM6B, FSTL1, PKP2, CDH7, ZDHHC23, ZHX2, HINFP, RUNDC3B, PLTP, PDE3A, TCAP, EPC2, ST6GALNAC6, MLH1, BAZ2A, NPNT, TET1, GGH, FMNL3, ARHGAP33, PPP6C, CHRM5, HIPK2, ULBP2, SDAD1, NETO1, CYRIB, MAP3K1, STOX2, WNT7B, NSG1, SHISA9, DOCK3, RGS4, SMPD3, DNAJC16, TLCD5, CAPN15, CCDC88C, MLLT11, SLC39A9, SEMA3C, LRRTM1, TRMT2A, RPL4, CPXM1, PNKP, PTPN3, SEPTIN8, LHFPL3, CEP126, CACNA1G, PTDSS1, TRA2B, SLC1A1, VTI1A, HTR1A, TUBB4B, CEP15, PIP5K1C, EID2B, TCTN1, CHMP2B, CLU, LBH, WDR1, ACLY, MFAP2, KLC3, AMN1, GRM8, HSPA12A, SDCBP, CC2D1B, H2AJ, ZNF512B, RRAGD, CSGALNACT1, RFLNB, TTYH1, TMEM268, MRPS35, FAM107B, OCRL, ARB2A, IPCEF1, COASY, DNAJB12, CPOX, PNMA8A, PCDHB14, PKN1, SLC30A10, AGPAT5, WBP1L, GRINA, CEBPG, PPP2R2C, NKD1, ARNT2, TESC, TRIM36, SPRING1, TP53RK, CHRFAM7A, KYAT3, VCAM1, RAB22A, DAAM1, CYP4V2, PDK1, PNKD, HADHA, DYNC1I2, TMEM9, TBC1D16, FZD4, RASGRF1, C8orf33, WTAP, NT5DC3, LRRC37B, NEFH, UFM1, DYRK2, RBM25, ST8SIA3, STUM, IER3, VAV3, MATK, STAMBP, MPZL1, GALNT18, METRN, WASF3, CCSAP, SEPTIN4, DAPK1, TP53I11, LCOR, JUN, PNPLA3, KBTBD11, NR1H3, ZNF488, TSPAN6, RPL34, ZNF219, ACADVL, PLCXD3, ZWILCH, ZNF181, MGAT3, ELAVL2, PCDHB12, GLIPR2, STX1B, C11orf96, MYL12B, SLC29A1, CHRM3, RGMA, CIB2, DCXR, ETS1, PGGHG, UNC13C, TATDN3, GNG3, TSPAN14, SLC25A29, NUDT18, N4BP3, LGI2, RPL38, HINT2, AGRN, BEND4, LAP3, LAMB1, BTBD9, AK1, MYH7, DNASE1, TENT4B, NRGN, TSPAN12, PHF21B, DGLUCY, TMA7, SHH, CHRM2, GABRE, RAB11A, FH, RAPGEF1, ZNF605, TMTC1, HSD11B1L, PAIP2B, PDCD4, RNF20, PDE1A, POU3F1, SUMF2, KLC1, FGF12, KCNC2, HTR7, ARHGEF40, C4orf33, IL18BP, RPL29, CAMK2A, PDYN, MTUS2, SPTLC2, SAMM50, SESTD1, TMEM158, EGR4, WDR47, STMN4, CEP41, FOSL2, TKT, RAB3D, JPT1, SRI, PURB, TMEM74B, GPR26, BCL2L13, IGFBP4, ZBTB37, CCDC6, CHPT1, HPCA, CTSL, PDE9A, SOCS6, KHNYN, FAT3, EVI5L, FNDC9, TMEM219, CACNA1H, NIBAN2, CSNK1D, CEP250, LONRF1, GPRIN1, KLF15, WDR12, WSB2, IGFBP2, ASMTL, ANO5, SUMO3, SMYD2, ANO2, MXD1, EMID1, TJP3, DCTN1, CACFD1, ICA1, TMEM121B, PYGB, GABRD, SMAP1, CITED1, PCSK6, UBE3C, P2RY1, PELI2, CTNNAL1, MORN3, ZNF32, ZFYVE26, GRM5, ZNF215, ABHD17C, GRPR, RASSF2, TSPAN17, OLFM3, SH2D5, TSPAN2, OMG, ISLR2, DNAJB9, TUBA4A, VASH1, MTMR12, ZNF660, SPRY3, EIF3H, COL27A1, SOX8, SH3GL2, CDC27, PHACTR4, ALDH5A1, USP51, PPM1D, DYNLL1, GREM2, SETD3, STAT1, GPC2, HPCAL4, SPA17, MMGT1, THBS2, PSPH, ABCC1, RADX, CCDC141, LRFN4, RB1, SBK1, METTL5, FKRP, UNC119B, WNK3, MACROD2, SYAP1, RBMS3, SLC44A5, BLTP2, OPHN1, TRAPPC1, SYTL2, ZNF814, TUBB4A, SWI5, NOP9, SUGT1, MT-ND4L, ST3GAL5, GNA12, SPRYD4, TUBB2A, HECW1, NISCH, TRPM2, MAN1A1, KIAA1217, CHIC2, CAPN7, CRMP1, SYNDIG1L, GAL3ST3, EIF2S3, SH3BGRL, RAB1A, SLC6A1, H2AC15, RAB3A, C6orf141, UROD, TIGD1, GUCY1A2, NIPAL3, TMEM131L, PLXNA4, UBE2N, MCM6, GABRG2, ANP32E, SLC12A6, DOCK9, TTYH3, ICMT, INCENP, ANKRD40, SURF1, GALK1, HRH3, MYL5, ANKH, GABRB2, SSBP2, EML5, KIAA1549L, SYT10, ASF1A, DNAJC24, MAPK11, CHRNA6, RHOV, TCF3, NPTX2, HDIP1, GABRB3, ZC3HAV1L, PLA2G15, PCDH10, MT-ND2, ADAMTSL2, OGDH, JRK, BBS4, TMEM80, TUNAR, BTNL9, SMURF2, CCT4, ARMCX1, RCAN2, FARP1, MYT1, LIG4, HSP90AB1, PPP1R9A, RING1, CYB5A, CYTH1, PNMA8B, PTPRT, MAP2, RALB, KHDRBS3, SYT9, DPYSL2, CNTN6, SYNPO2L, MARCKSL1, CCS, CBLN1, IRF6, NCAM1, PTPRU, DNMT1, B3GNT2, CDHR3, RALGPS1, ULK1, ZBTB26, RBM24, ERI3, PID1, UNC5A, PPIL1, GABRQ, AK4, GPR153, PHACTR1, TMEM38B, CUTC, FBXO41, ARPC5, JAZF1, NAB2, HPRT1, LRRC46, NUP210, MC4R, CYP51A1, MARCHF4, TADA2A, TCEAL6, TIPE1, SYN3, TNS3, EFNB3, ZNF594, ESYT3, COL25A1, IGSF21, EIF3C, SLC39A10, SYNPO, HEMK1, NCOA3, TCTA, FSTL5, CLIC1, ZNF141, ARHGAP19, BCORL1, ADCY8, TMEM44, PLEKHA2, JAKMIP1, WDR83, PIAS1, CORO1C, KIF26B, MIF, TRIM37, GOLGA8B, BCR, EPRS1, STMN2, ATP2C1, NR4A1, UST, GOSR1, DOCK5, SSTR3, ADAMTS8, SELENOH, CDK8, ERLIN2, DDX50, CSRNP1, YIPF2, ELOVL2, VSTM4, STC1, POGLUT3, TBC1D30, DGKK, B4GALT2, TNFRSF21, GPC5, DISP2, CDYL2, TUBB3, BEGAIN, CDH12, MYO6, CCT2, ASAH1, ATP6V1A, RELCH, RUSC1, SPOUT1, PDIA3, UNC5D, ZIC2, TSNAXIP1, TBC1D8, SYT4, CEP170, LRRC57, LIN7A, SULF2, ARL4C, PITPNM2, CSNK2A1, ADAMTS18, PHF6, HMOX2, TRIP11, NPM2, CALM1, MT-ATP6, ATP2B4, LHFPL6, EIF5A, SSX2IP, IMPDH1, PAN2, FAM53B, IGSF8, NECTIN1, UQCC2, GPCPD1, ATP2A3, MST1, MMAB, PDLIM5, ADAMTS5, ABLIM1, NMT1, FEZF1, NR4A3, APBA2, GFRA1, COL15A1, ZNF587B, KCNA3, SLC12A4, STAMBPL1, YWHAG, SMTNL2, EPHB1, DIRAS3, HIC2, LZIC, RXRA, ENTPD5, PSMB5, GRIK1, WDR41, TCEANC2, MAP6D1, PDE1B, STK26, ANXA7, DCUN1D4, NAPEPLD, MEGF6, TARS2, KIZ, DNAH1, ARHGAP23, SMYD3, MAP1LC3A, AP2B1, GRM7, ETHE1, MDC1, SV2B, USP43, LDAF1, PLXND1, SLIT1, STAT6, ATP8A2, SHANK3, TES, CCKBR, PI15, ATAD3C, CUL4B, TMEM151B, PSAP, PIH1D2, PCP4, ZBED8, MAMDC4, PFKP, SYNGR3, PDE1C, DLG5, RACK1, FRMD4B, MIPEP, ABCB1, RND3, RTCA, GJC1, KCNMB2, C1QTNF1, FXYD7, WRAP53, CHST2, PRTFDC1, KCNH3, ZNF516, RNF175, NETO2, CNTN3, FRMD7, GNAZ, ABCB8, CGN, ELOC, MYRIP, OTUD1, ATP10D, ADRA2C, FAM110B, GNPTAB, PTGES, SERINC3, ADA2, EML6, AP5B1, GTF3C4, ZNF334, CAVIN4, SEC24D, PRKX, EIF4E1B, RAB6A, LIAT1, MYO18A, NRP1, SDK2, SPRED2, STK32B, TRMT10A, RBM27, RAPGEF6, VOPP1, IGBP1, CRLF1, DCHS2, DNTTIP1, CFAP90, FKTN, NBPF1, NRG1, DENND2A, DNM3, RYR3, DUSP23, CNTN1, MPP3, PHOSPHO2, LRRTM4, AATF, PEX11B, LARGE1, GCH1, ADD3, TMEM38A, WDR54, TC2N, PMVK, HTN3, MICOS10, DUSP28, WNT16, PGAP6, AGO3, NSMF, GPR158, GLMP, MANBA, CIROZ, PPME1, TRPC3, BZW2, JUND, C4orf46, ANKRD29, RAB15, OSGIN2, MARCHF5, LYRM1, MEGF10, GAN, RPS18, PABIR2, PROC, TPRG1L, SLC25A20, NFIX, FSD1, TCERG1L, BHLHE22, NCEH1, OPTN, FAM163B, PPP3R1, RAB2B, KCNA5, ZNF544, DUSP26, CYTH3, NDNF, CADM4, ZNF226, ADSS1, CLCN5, KDM4D, ABCF1, KPNA2, KRCC1, RRP15, PTPRK, KATNBL1, GABRA4, SUSD5, NTNG1, RIMS1, IGDCC3, RPS6KA2, PGD, H2AZ2, RWDD4, PPP1R9B, TSKU, NBAS, PIWIL4, ANKFN1, SIRT2, GLI3, FAM234B, NR1D2, TSPO, REPIN1, QPRT, GRIK2, TNR, TMEM63B, RGS7, MAPT, DNAJC18, NCR3LG1, VWA7, SIN3B, RTN4RL2, PCDHB10, SGSM1, RPL31, TRAK2, AMER1, EPPK1, MARK4, ZNF678, KCNK2, COL4A1, KPNA1, KDM2A, TTC5, ACTB, KHDRBS2, IL1RAP, TRIB2, SLC66A2, CCT8, GAREM1, POLR2M, RASD1, PIK3AP1, ARRDC4, ONECUT2, CAST, ST6GALNAC5, MICAL2, SPINT1, PHF20L1, NRBP2, UQCR10, TAC3, PLEKHH2, C14orf132, CBLB, VPS50, SHARPIN, ERMP1, CATSPERG, SERPINI1, AIFM2, KCNJ9, IQSEC1, E2F3, SLC43A2, CCNA1, GDPD5, GIGYF1, DDN, BBS10, MB21D2, SLC37A4, FAM184B, ZNF365, ZNF277, FOSB, TMEM229B, ASIC4, OR2W3, NSMAF, LNX1, RASGRF2, C2orf72, KCNK10, DIAPH2, SUPT20H, FGF17, SLC36A1, JADE2, TFDP2, C11orf87, CCNI, ATG13, ZFX, KCNC4, ANO3, ITM2A, OCIAD2, BCL6, NUDT19, CDH1, PBLD, STX12, ABCC8, FBXL14, BDH2, UNC5C, CDADC1, KIF12, FKBP1B, ARL6IP5, SLC35G1, MMD, CADM1, ARHGAP21, ATE1, UBA2, SEPTIN5, GNAO1, HMGN1, RABEP1, GPR88, SLC25A36, FEM1A, WSCD1, TMEM266, PNPO, CPEB3, DBI, HAS3, RAI14, TTC9, USP22, TCEAL7, DNAJC25, MFHAS1, LMO3, CAMK2G, SYBU, IBTK, SF3B5, DGAT2, GCNA, GDA, PDE8B, NENF, RHOA, EBPL, APOL2, REEP6, TMEM143, MOSPD1, MAPRE1, DSC1, MBD2, GDI2, NCAN, SHISAL1, PAPSS1, LRFN3, PRXL2B, ITM2C, CXCL14, VANGL2, PARD6G, ZXDA, CCNG1, ADAM23, CDH10, FAM133B, MMP15, MYO1B, ARL8A, ZMAT1, NXPH3, QDPR, ACTR2, ZBED5, FIZ1, NKAIN4, CTBP2, SFT2D2, NUDT10, PCDHGB6, EIF3E, MAPK8IP2, NADK, NXT1, RPS15A, TET3, STK17A, MAP2K4, STK32A, PAK4, NKD2, TET2, CPD, ZNF70, RASL11B, PDHB, NAPB, KLHL13, DYNC2I2, CHST1, NAGLU, POU6F1, ENAM, IPO7, AMZ2, PTGR3, SMIM45, HBQ1, SLC25A4, AAGAB, BRPF3, NUTM2D, TRAF3, OLA1, GNG2, JPH4, PIGU, PALLD, KCNN1, HTRA1, GLRA2, NFE2L3, CAND2, SCAMP3, LANCL3, FAT2, POLR3K, PRKN, KIAA1210, PPP2R5C, DCAF17, RAB3B, IGSF3, FMNL1, SGPP2, OPRM1, CFL1, HBEGF, ARSD, DDAH1, RETREG1, LATS2, EXOC6B, SLC60A1, INPP5A, GLP1R, PRKCD, MTHFR, ITCH, VDAC3, GNA13, FMNL2, CCNG2, FRMD3, GULP1, BLOC1S1, TMOD1, TMEM52, EPHA8, MTMR9, NKAIN1, ZNF549, B4GALT5, MSH3, CLN8, AP1G2, BAHD1, USP35, LONP1, CD99, AHI1, EIF3I, TRPM4, CACNA1A, PALD1, OLFM2, TM7SF3, PARP6, PYCR3, PLCB1, TRIM66, PDZD2, TMEM255A, SLA, ZFHX3, ZNF697, C1RL, PRKCB, BAALC, RELN, RPL32, VPS26B, EGFR, PRKCE, SIPA1L1, ABAT, NDUFV3, PRRG1, RTL8B, PITPNM3, KNDC1, STK17B, DPM2, AGAP2, RPL27A, SRCIN1, RAD50, CALM3, ELAVL4, NUAK1, RELL1, TMIE, MIB1, RPL7, OAT, ZKSCAN7, ZNF853, RBM42, SIDT2, ZBED11, VAT1, ARID1A, ARL6, RALGPS2, N4BP2, SPARC, PCK2, VCL, RBFOX3, IER2, UBE2QL1, ADCY9, SAMHD1, PAWR, PRKAR1B, TSPYL2, ATF7IP2, GNB3, GALNTL6, EHD4, ADRA1D, POLR1D, BAG5, TRIM16, SVEP1, KCNA6, YY1AP1, ATP1A1, ARHGAP20, CHKA, POLR1E, SOX2, FILIP1L, TAL1, DPYSL3, DESI1, SETD7, PCDH7, JMJD4, LRRC23, PLCH2, SYNJ2BP, ZCCHC12, ARHGEF6, SEC31A, DKK3, VAMP1, RGS7BP, MT-CYB, STYK1, SOX1, CTNNA2, MAMLD1, CBFB, KCNJ16, CTSZ, NALF1, AHNAK2, BUD31, CTDSP2, RGS9, PPP1R12B, SNX22, PIAS4, IRF2BP2, INSYN2A, SLC9A6, RBP4, SYTL5, SLC13A3, CFAP44, PLIN3, MOB1B, PDE2A, AKAP7, WDR86, CDH13, KLHL5, ACAD10, GRAMD1C, ABCA7, NRXN3, RHBDL3, BCOR, EFNB2, TBCB, NXN, CPNE7, CHD5, MGAT4B, FUCA2, AJM1, ACTG1, WNT10B, KCTD2, MPI, OXNAD1, HMGCLL1, CABP1, DLG2, SAMD15, ATAT1, AGPAT2, PGM1, TRHDE, PTGES3, SMOC1, SYT12, EPHA3, FAM120AOS, MAGEF1, TBC1D25, TUSC2, MAPK9, MT-CO1, GCSH, GPR155, DUSP6, TIGD6, SMG5, SLCO3A1, HTN1, EIF4EBP2, VSTM2B, UBFD1, RPL37, POU5F1, CLOCK, CUEDC1, PCDH11X, MYD88, RPL22, ZNF76, EMC3, LMF1, MAP1B, PCF11, TRIM2, PLEKHA1, MYH15, ZNF624, CLIP3, ABHD2, MTUS1, SHTN1, PLP1, DACH2, ZNF784, GNAL, ARNT, LINS1, METAP1D, PLCB3, GPRIN3, SLC8B1, AMMECR1L, PCSK1N, RIOX2, HEPH, CNN2, HNRNPA1, DCX, PFKM, SH2D3A, USP45, PIP5KL1, PIANP, NHSL1, CCT6A, COL18A1, CRYL1, COPS8, AFF1, FGFBP3, TRIP6, ZNF536, CRABP2, DCTN5, USP38, C12orf57, RELL2, GOLT1B, DOC2B, TPD52, SKA2, CRYM, DUSP16, DHCR7, LHX4, ZBTB39, ZBTB34, VPS26A, OTUD3, CHP1, VPS13A, VTI1B, FOXO3, NBN, RTL1, CUX1, DOK5, B3GAT1, RENBP, UBAP2L, ABCC4, NUDT11, ST6GAL1, RUSF1, DET1, MAN2A1, OAZ2, TRPM3, NDUFA8, PCNP, MSMO1, DSE, WWP1, CLGN, RALYL, MAGED4B, TPPP3, TNNT1, FBXO44, OSBPL9, WARS2, SLC35H1, CA12, ATP11C, PCMTD2, MDK, DDAH2, SPRED1, NEGR1, GPRASP1, TCN2, ZNF718, FBLN1, ARRDC3, ZC3H15, ADCY2, NDUFS6, BCL2L11, CLDN1, H4C16, ENDOD1, ZNF621, PLEKHB2, TRIM39, FLRT3, SLC17A7, ST8SIA2, CAMK4, SET, LTBP4, HMGN4, TMEM41A, SCUBE1, ATP8B4, GARIN5A, MSI2, GOLM2, TIMP1, P4HA2, ANKRD46, SHLD2, PAQR8, GAMT, UNKL, TBL1X, SLC12A7, RNF122, RIGI, RPL15, MAP10, TRDMT1, GATC, MUTYH, TLNRD1, RIMKLA, ZNF708, BEAN1, DNAJC14, STAC, NFYA, PTBP3, WWC1, TAFA5, GRAMD1A, C6, AP3B1, RAC3, GPI, MINAR1, XRCC3, SDC3, METTL9, F2R, MRRF, ARLN, PITPNC1, KDF1, MYO5A, RBFOX1, CCSER2, HPS1, SBF2
Column: 41467_2023_36096_MOESM4_ESM.xlsx-HD_PIAS1-vs-Luc_DEGs_Morozko-Unnamed_2
Caption: Comparing the mitochondrial proteome of Q**1**  Supplementary Data 1

Paper: PMC9908936 (part 2 of 2)
